Source: Rummagene, which extracts columns of genes from supplementary tables. Genes are given as human symbols even where the study used another organism, and not in the table's order.

Genes (10): SCAP, PDCD6IP, KRT23, DHX8, S100A6, FLT3, GLUL, TXNIP, EPHA2, MAP4
Column: 1753-6561-8-S1-S10.pdf-3-SBP

Paper: PMC4143707
